Paper: PMC12814354
Gene lists read by software from the paper's tables and supplementary files (Rummagene). Names were converted to human gene symbols, whatever the organism studied; row order is not kept.

Column: ja5c17555_si_001.pdf-6-C11
Genes (8): C3, TBL1XR1, PLAC8, C9, SUPT20H, C2, C6, C4A

Column: ja5c17555_si_001.pdf-8-O1
Genes (6): C6, C4A, PLAC8, C9, C12orf57, TBL1XR1

Column: ja5c17555_si_001.pdf-12-O1; ja5c17555_si_001.pdf-13-O2; ja5c17555_si_001.pdf-32-C1
Genes (8): C2, C3, C7, C6, C4A, C9, C12orf57, C5

Column: ja5c17555_si_001.pdf-14-C1
Genes (5): C6, C3, C2, C12orf57, C5

Column: ja5c17555_si_001.pdf-14-C4
Genes (5): C7, C9, C12orf57, C6, C5

Column: ja5c17555_si_001.pdf-18-O1
Genes (6): C6, C3, C4A, C7, TBL1XR1, C5

Column: ja5c17555_si_001.pdf-20-O1
Genes (10): C5, C4A, C6, C3, C12orf57, C7, C9, TBL1XR1, SUPT20H, PLAC8

Column: ja5c17555_si_001.pdf-28-O3
Genes (9): C5, PLAC8, C4A, C2, C3, C7, C6, C12orf57, TBL1XR1

Column: ja5c17555_si_001.pdf-28-Si1; ja5c17555_si_001.pdf-34-C1
Genes (6): C2, C4A, C5, C3, C7, C6

Column: ja5c17555_si_001.pdf-28-C22
Genes (8): C6, NUCLEOLIN, C4A, C3, C5, C9, PLAC8, C7

Column: ja5c17555_si_001.pdf-34-C2
Genes (7): C6, C3, C9, C7, C12orf57, C5, C4A

Column: ja5c17555_si_001.pdf-35-C3
Genes (7): C3, C2, C6, C12orf57, C7, C9, C4A

Column: ja5c17555_si_001.pdf-35-C2
Genes (6): C4A, C5, C3, C7, C6, C9

Column: ja5c17555_si_001.pdf-35-C7
Genes (6): C6, C2, C5, C12orf57, C4A, C7

Column: ja5c17555_si_001.pdf-36-H4
Genes (6): HMX1, RLN2, H1-0, H1-5, HM13, H1-1
